Gene lists read by software from the paper's tables and supplementary files (Rummagene). Names were converted to human gene symbols, whatever the organism studied; row order is not kept.

Genes (230): ABCA10, ABCF1, ACVR2A, ADAM10, ADAM23, ADAMTS20, ADAMTSL1, AFDN, AKAP9, AMER1, ANKRD18B, ANKRD62, AP3D1, APBB1, ARHGAP20, ARHGAP39, ARHGEF12, ARHGEF33, AUP1, BAG6, BCLAF1, BICDL1, BSN, C3, CACNG3, CAMTA1, CAPN13, CATSPERB, CCDC142, CCDC81, CCK, CCL4, CD163, CDC42EP5, CDH23, CDH8, CDHR1, CEACAM18, CEP290, CFAP43, CFAP46, CKAP4, CLP1, CNTFR, COL6A3, COPS5, CRYAA, CSH1, CSMD1, CST6, CTPS2, CUL5, CWC27, DCDC1, DDX3X, DGCR2, DMD, DNAI1, DNM3, DUSP16, DUSP8, EBLN1, EFHC1, EIF4A2, ELFN1, ERBB2, F2, F7, FAM186A, FNDC3B, FOXA1, FRMD1, FRMPD4, GABRA2, GALNT15, GIT2, GOLGA6L2, GOLGA8J, GPR139, GPR153, GRID2IP, GTPBP10, GUCY2D, GXYLT1, HACE1, HELZ2, HERC4, HEXIM1, HIVEP1, HLA-DPA1, HMX1, HRCT1, HRG, IFT122, IFT74, IL16, INF2, ISLR2, ITIH6, ITPKC, KCNA5, KCNN3, KIAA0040, KIAA1210, KIF22, KNL1, KRR1, KRT4, KRT7, KRTAP4-8, L3MBTL1, LAMB3, LPA, LPAR4, LRP1B, LTBP4, LYSMD4, MAGEB1, MAP3K10, MARCHF4, MARCHF7, MED12, MED23, MEGF6, METTL15, MUC16, MUC19, MUC22, MUC4, MYH6, NACA, NBAS, NCKAP5, NEUROD6, NOMO2, NPEPPS, NRXN1, OR2T34, OR4D5, OR9G1, OTOL1, OVCH2, PACRGL, PALMD, PAPSS2, PARP15, PCOLCE2, PCSK5, PDE1C, PDE6A, PDZRN4, PHF2, PHYHIPL, PKD1, PLEKHA6, PLPP1, PODXL, POLR2J, POTEG, PRR14, PSMD11, PTGR1, PTPRD, PTPRZ1, RAD54L2, RASGRP2, RASL10A, RC3H1, RGL3, RHCE, RHD, RNASEH2C, RNF212, RP1L1, RTN4, RYR2, SETD1A, SETD2, SFXN4, SH3RF3, SLC12A5, SLC26A6, SLC35G3, SLC45A1, SLC4A4, SLC7A13, SLC9C2, SMARCA2, SMG7, SOX9, SP3, SPAG17, SPRTN, SPTB, SPTBN1, SPTBN5, STKLD1, STPG1, TADA1, TAF6, TBP, TCERG1L, TCF15, TCFL5, TGM4, TGM5, TLE5, TMED3, TMEM125, TP53, TPTE, TRMT1, TTLL6, TUBGCP3, TYRO3, UBXN11, UCN, UNC45B, USP8, WNK1, ZBTB20, ZNF175, ZNF264, ZNF311, ZNF335, ZNF490, ZNF516, ZNF611, ZNF646, ZNF775
Column: 13073_2021_926_MOESM4_ESM.xlsx-BoC215-gene
Caption: this can lead to marked changes in mean tumor volumes (see also Additional file **4**)  Additional file 4: Table S3. Tables of SNVs identified in primary resistant PDX models

Genes (250): ABCA10, ABCF1, ADAM10, ADAM23, ADAMTS20, ADAMTSL1, AFDN, AMER1, ANGPT2, ANKRD11, ANKRD18B, ANKRD62, AP3D1, APBB1, APC, ARAP1, ARHGAP20, ARHGAP39, ARHGEF12, ARHGEF33, AUP1, BAG6, BCLAF1, BICDL1, BSN, C3, CACNG3, CAMTA1, CAPN13, CATSPERB, CCDC81, CCK, CCL4, CD163, CDC42EP5, CDH8, CDHR1, CEP290, CFAP43, CFAP46, CLP1, CNTFR, COL10A1, COL6A3, COPS5, CRYAA, CSH1, CSMD1, CST6, CTPS2, CUL5, CWC27, DCDC1, DCHS1, DDX3X, DGCR2, DMD, DNAI1, DNM3, DUSP16, DUSP8, EFHC1, EIF4A2, ELFN1, EMC1, ENTPD1, ERBB2, F2, F7, FAM186A, FCHSD2, FNDC3B, FOXA1, FRMD1, FRMPD4, GABRA2, GALNT15, GALNT2, GIT2, GJD4, GOLGA6L2, GOLGA8J, GPR139, GPR153, GRID2IP, GTPBP10, GUCY2D, GXYLT1, HACE1, HELZ2, HERC4, HEXIM1, HIVEP1, HLA-DPA1, HMX1, HRCT1, HRG, IFT122, IFT74, IL16, INF2, INHBA, ISLR2, ITIH6, ITPKC, KCNA5, KCNN3, KDR, KIAA0040, KIAA1210, KIF22, KNL1, KRT4, KRT7, KRTAP4-8, L3MBTL1, LAMB3, LANCL3, LNX1, LPA, LPAR4, LPAR6, LRP1B, LTBP4, LYSMD4, MADCAM1, MAGEB1, MAP3K10, MARCHF4, MARCHF7, MED12, MED23, MEGF6, METTL15, MROH8, MUC22, MUC4, MYH6, NACA, NBAS, NCKAP5, NEUROD6, NKTR, NME8, NOMO2, NPEPPS, NRXN1, OLIG1, OR2T34, OR4D5, OR56B1, OR9G1, OTOL1, PACRGL, PALMD, PAPSS2, PARP15, PCDH9, PCDHGC3, PCOLCE2, PCSK5, PDE1C, PDE6A, PDZRN4, PENK, PHF2, PHYHIPL, PILRB, PKD1, PLEKHA6, PLPP1, POLR2J, POTEG, POU3F3, PRB2, PRKG1, PRR14, PSMD11, PTGR1, PTPRD, PTPRZ1, RAD54L2, RASGRP2, RASL10A, RC3H1, RGL3, RHCE, RHD, RIPOR1, RNASEH2C, RNF212, RP1L1, RTN4, RYR2, SETD1A, SETD2, SFXN4, SH3RF3, SLC12A5, SLC26A6, SLC35G3, SLC45A1, SLC4A4, SLC7A13, SLC9C2, SMG7, SNAP25, SOX9, SP3, SPAG17, SPRTN, SPTB, SPTBN1, SPTBN5, SSTR4, STKLD1, STPG1, SYT16, TADA1, TAF6, TCERG1L, TCF15, TCFL5, TGM4, TGM5, TLE5, TMED3, TMEM125, TMEM266, TPTE, TRMT1, TTLL6, TTN, TUBGCP3, UCN, UNC45B, USP8, WNK1, ZBTB20, ZFPM2, ZNF175, ZNF205, ZNF264, ZNF311, ZNF335, ZNF490, ZNF516, ZNF611, ZNF646, ZNF775
Column: 13073_2021_926_MOESM4_ESM.xlsx-BoC215-CGI_gene
Caption: this can lead to marked changes in mean tumor volumes (see also Additional file **4**)  Additional file 4: Table S3. Tables of SNVs identified in primary resistant PDX models

Genes (1906): ABCA1, ABCA10, ABCA12, ABCA13, ABCA2, ABCA4, ABCA6, ABCA7, ABCB4, ABCB6, ABCC10, ABCC11, ABCC4, ABHD16B, ABHD5, ABI3BP, ABL1, ABL2, ACAA1, ACAD11, ACADM, ACIN1, ACKR3, ACOXL, ACTR8, ACVR2A, ACY3, ADAD1, ADAM10, ADAM12, ADAM2, ADAM9, ADAMTS1, ADAMTS13, ADAMTS4, ADAMTS8, ADARB1, ADCK5, ADCY1, ADCY7, ADCY8, ADD3, ADGRA1, ADGRA2, ADGRA3, ADGRB3, ADGRE1, ADGRE2, ADGRF3, ADGRF5, ADGRL1, ADGRL2, ADGRV1, ADNP, ADRA1A, ADRA1B, ADRA2C, ADSS1, AGAP1, AGBL1, AGBL2, AGGF1, AGO2, AGPAT4, AGXT, AHDC1, AHI1, AHNAK, AIF1L, AIPL1, AJAP1, AJM1, AK9, AKAP6, AKAP9, AKIRIN1, AKR1C1, AKR1D1, AKR7A3, AKT2, ALAS1, ALDH1A1, ALDH7A1, ALK, ALMS1, ALOX15B, ALPK2, ALX1, AMOTL1, AMPD1, AMZ1, ANAPC10, ANAPC11, ANAPC2, ANGPTL5, ANK3, ANKRD11, ANKRD18B, ANKRD26, ANKRD30B, ANKRD31, ANKRD34A, ANKRD36C, ANKRD46, ANKRD49, ANKRD62, ANKRD9, ANKS1B, ANKS6, ANO10, ANO4, ANO5, ANO6, AP3B1, AP4B1, APBA1, APBB1IP, APLNR, APLP1, APLP2, APOC1, AR, ARAP2, ARAP3, ARC, ARFGEF1, ARHGAP17, ARHGAP20, ARHGAP27, ARHGAP33, ARHGAP39, ARHGAP40, ARHGEF10L, ARHGEF17, ARHGEF40, ARID3A, ARL10, ARL13B, ARL16, ARL6, ARMC9, ARSA, ARSJ, ARV1, ASAH2, ASCC3, ASCL4, ASH2L, ASPH, ASPM, ASTN2, ASXL2, ATAD2B, ATG101, ATG12, ATG16L1, ATN1, ATP13A2, ATP1B2, ATP23, ATP2B4, ATP2C1, ATP5F1A, ATP6V0A4, ATP8A1, ATXN1, ATXN2, AZIN1, B2M, B3GNT6, BAHD1, BASP1, BATF, BAX, BAZ1A, BAZ2B, BCL11A, BCL2L12, BCL6B, BCL9, BDP1, BEND2, BEND7, BIRC6, BKGD, BLTP1, BLTP2, BMPR2, BNIP1, BOC, BRCA2, BRD10, BRD3, BRD4, BRD8, BRD9, BRINP3, BRPF3, BRSK2, BRWD1, BSND, BTG3, BTNL8, BTRC, C11orf42, C12orf75, C19orf38, C19orf47, C1QL2, C1QL3, C1QTNF1, C1orf35, C1orf94, C20orf203, C2orf42, C2orf81, C3, C3orf80, C4orf50, C8G, C8orf58, CA2, CACNA1A, CACNA1G, CACNA1H, CACNG5, CACUL1, CACYBP, CADM1, CALCR, CAMK1D, CAMK2A, CAMK2B, CAMKK1, CAMKK2, CAMSAP3, CAMTA2, CAPN10, CAPN14, CAPN2, CAPRIN1, CAPRIN2, CAPZB, CARD14, CARM1, CASP5, CASP9, CATSPER4, CBARP, CBFB, CBL, CBLL1, CBR4, CC2D1A, CCAR1, CCDC112, CCDC126, CCDC149, CCDC150, CCDC28A, CCDC3, CCDC61, CCDC74A, CCDC74B, CCDC80, CCDC88C, CCL17, CCNE1, CCNJL, CCNL1, CCNL2, CCNP, CCSER2, CCT7, CD1B, CD2, CD320, CD34, CD36, CD5, CD81, CD93, CDC20, CDCA4, CDH23, CDH3, CDH9, CDK12, CDK13, CDK14, CDK5RAP1, CDK9, CDO1, CDYL, CECR2, CEL, CELF1, CELF4, CELSR1, CENPE, CENPK, CENPU, CEP112, CEP128, CEP131, CEP135, CEP250, CEP290, CEP95, CERT1, CES1, CFAP100, CFAP221, CFAP44, CFAP52, CFAP58, CFAP65, CFAP92, CGN, CHAT, CHD1, CHD5, CHD7, CHD9, CHGA, CHPF, CHST3, CHTF8, CIC, CIITA, CILP2, CIMIP6, CKAP2, CKAP4, CKM, CLASP1, CLASP2, CLCN4, CLDN17, CLDN5, CLMP, CLOCK, CMKLR2, CMTM5, CMTM6, CMYA5, CNDP1, CNGB1, CNKSR1, CNN3, CNOT1, CNOT12, CNTN6, CNTNAP2, COASY, COG5, COL11A1, COL11A2, COL14A1, COL18A1, COL22A1, COL24A1, COL28A1, COL2A1, COL4A4, COL4A5, COL5A1, COL5A3, COL6A1, COL6A2, COL6A3, COL6A5, COL7A1, COL8A1, COL9A1, COL9A2, COLEC11, COP1, COPS8, COQ8B, CP, CPA4, CPNE3, CPQ, CPS1, CPSF1, CPXM1, CPZ, CREB3, CREBBP, CRELD1, CRTAM, CRTC1, CRYAA, CRYAB, CRYBG3, CSDE1, CSF1, CSF3R, CSNK1E, CSNK1G2, CSNK2A1, CSPG4, CSPP1, CTSB, CTSC, CTTN, CTTNBP2, CUBN, CUL2, CUL5, CUL7, CUX2, CXXC5, CYB5R2, CYBC1, CYC1, CYLC2, CYP11A1, CYP17A1, CYP26B1, CYREN, DAND5, DAP, DARS2, DAXX, DCAF13, DCAKD, DCBLD1, DCTN1, DCTPP1, DDX23, DDX4, DDX47, DDX59, DDX60L, DEFA5, DEFB113, DEK, DET1, DGKQ, DGKZ, DHRS11, DHRS2, DHTKD1, DHX32, DHX34, DHX40, DIAPH1, DICER1, DIP2C, DISP3, DLAT, DLEC1, DLGAP4, DMAP1, DMRT3, DMTN, DMXL1, DNA2, DNAH12, DNAH14, DNAH3, DNAH5, DNAH6, DNAH7, DNAH9, DNAI1, DNAI4, DNAJC10, DNAJC30, DNAJC9, DNASE1, DNM3, DNMT1, DOCK1, DOCK10, DOCK3, DOCK9, DOT1L, DRC10, DRC11, DRGX, DSCAM, DSCAML1, DSE, DST, DUSP22, DVL1, DYNC1I1, DYNC1LI1, ECE1, ECT2, EDIL3, EEF1A2, EEF1D, EFEMP2, EFNB1, EGFR, EGR1, EGR2, EHD1, EHD4, EIF2AK2, EIF2S1, EIF3D, EIF4G3, ELF2, ELF4, ELFN1, ELK3, ELK4, ELL, ELMO3, ELOC, EMCN, EME1, EMID1, EML5, ENKUR, ENTPD6, ENTR1, EOMES, EPC1, EPG5, EPHA2, EPHB1, EPHX3, EPRS1, ERAP2, ERCC2, ERGIC2, ERGIC3, ERMP1, ERP27, ERVV-1, ERVV-2, ESRP1, ETV3, EVC, EVC2, EXD2, EXOC2, EXOC3, EXOC3L2, EXOC8, EXOSC10, EYS, F13A1, F13B, F8, FAAP100, FAF1, FAHD2A, FAM117B, FAM120A, FAM131B, FAM13B, FAM186A, FAM20C, FAM216B, FAM217A, FAM47A, FAN1, FANCA, FANCM, FASTK, FAT1, FBLN7, FBN3, FBXL20, FBXL3, FBXL6, FBXO16, FBXO21, FBXO27, FBXO31, FBXO38, FBXO39, FBXO46, FCGBP, FCGRT, FCHO2, FCRL5, FECH, FFAR4, FGD3, FGD6, FGF4, FGF6, FHIP1B, FHOD3, FIBCD1, FKTN, FLNA, FLNB, FMN2, FMNL3, FMOD, FN1, FNDC1, FOLH1, FOLR3, FOS, FOXC2, FOXJ1, FOXN4, FOXO1, FRAS1, FRAT2, FRMD4A, FRY, FRYL, FRZB, FSCB, FSD1L, FSD2, FTCDNL1, FUT5, FXR1, FXR2, FZD10, GABBR1, GABRA3, GABRB1, GAD1, GAL3ST4, GALNT16, GALNTL6, GALP, GALT, GAPVD1, GARIN5B, GAS2L2, GCC1, GCN1, GCNA, GDF11, GFI1, GFOD2, GFPT2, GGA1, GGT5, GHSR, GIGYF2, GIPC1, GJA5, GLB1L, GLDC, GLIS3, GLOD4, GLRB, GNA11, GNAS, GNAT1, GOLGA3, GOLGA6L2, GON4L, GOT1, GOT1L1, GPAM, GPATCH1, GPATCH2, GPBAR1, GPC3, GPR108, GPR132, GPR161, GPR179, GPRC5C, GPRIN1, GPS1, GREB1, GRID2, GRID2IP, GRIK3, GRIK5, GRIN3B, GRIP1, GRM6, GSE1, GSR, GUF1, GULP1, GYS2, H1-7, H2BC17, H2BC5, H4C1, HACD4, HADHA, HAO1, HDAC2, HDAC4, HDGFL2, HEATR1, HEATR4, HEATR5B, HECTD4, HECW2, HELZ, HEMK1, HERC2, HERC4, HGF, HIPK3, HIVEP2, HKDC1, HLA-B, HLTF, HMCN1, HMGXB4, HMX1, HNRNPA2B1, HNRNPH3, HNRNPK, HOXC10, HPS5, HRAS, HS3ST3A1, HSD3B1, HSD3B7, HSF1, HSF5, HSPA12A, HSPA1L, HSPG2, HSPH1, HTR3B, HTT, IARS2, ICA1, ICAM3, ICOS, IDE, IDH3G, IER5, IFI35, IFI44L, IFITM1, IFNA16, IGF2BP2, IGF2R, IGFALS, IGSF10, IGSF5, IL10RA, IL17RA, IL17RE, IL32, IL6ST, IL7, ILKAP, INF2, INPP4B, INSM1, INTS3, INTS4, IP6K1, IP6K2, IPO5, IQSEC2, IRF2, ITGA10, ITGA11, ITGA2, ITGA4, ITGA7, ITGA9, ITGAD, ITGB4, ITGB5, ITIH1, ITPK1, ITPR2, ITPRID2, IVL, IZUMO1R, JAKMIP1, JCAD, JPH2, KARS1, KBTBD6, KCNA4, KCND2, KCNH1, KCNH2, KCNH8, KCNJ11, KCNJ16, KCNK15, KCNK3, KCNK7, KCNN1, KCNN3, KCNQ1, KCNU1, KCTD18, KCTD20, KDM1B, KDM3B, KDM6A, KDM6B, KERA, KHK, KIAA0319, KIAA0586, KIAA0825, KIAA1217, KIDINS220, KIF11, KIF14, KIF16B, KIF1A, KIF1C, KIF20B, KIF21B, KIF26A, KIFC3, KIN, KIRREL1, KLF12, KLHL13, KLHL2, KLHL20, KLHL27, KLHL29, KLHL34, KLKB1, KLRG2, KMT2A, KMT2B, KMT2D, KMT5B, KPNA1, KPNA4, KPNA7, KRCC1, KRR1, KRT10, KRT12, KRT14, KRT15, KRT2, KRT28, KRT34, KRT35, KRT4, KRT76, KRT9, KRTAP19-3, KRTAP4-8, KRTAP5-5, KRTAP5-7, L2HGDH, LACTB2, LAMA1, LAMA3, LAMA5, LAMB1, LAMB2, LAMC3, LARP1B, LARP4, LASP1, LATS2, LBR, LDAH, LDHD, LETM1, LGI2, LGI4, LGR4, LHFPL6, LHX9, LIFR, LIG4, LILRB2, LIMA1, LIMCH1, LIN7A, LIN7B, LIPH, LIPI, LMAN1, LMF2, LMTK3, LONP2, LOXL2, LRBA, LRCH2, LRCH3, LRP2, LRPPRC, LRRC14B, LRRC36, LRRC41, LRRC45, LRRC49, LRRFIP1, LSMEM2, LTBP1, LUC7L, LYSMD3, LYST, LYZL6, M6PR, MADD, MAEA, MAGED1, MAGI1, MAGI2, MAN2A2, MAN2B1, MAN2C1, MAP1B, MAP3K15, MAP3K21, MAP3K5, MAP3K9, MAP7, MAP7D1, MAP7D3, MAPK11, MARCHF4, MARCHF8, MARK2, MAS1L, MAST3, MAU2, MBD2, MBD4, MBD6, MBTPS1, MCF2, MCM3AP, MCM5, MCM7, MCTP1, MDN1, ME1, MECR, MED12, MED13L, MEGF8, MEI1, MEIS3, MEP1A, MGAM, MGAT4A, MGMT, MICAL2, MIDN, MIGA2, MINAR1, MISP, MKLN1, MLC1, MLH1, MLLT1, MMADHC, MMP16, MMP21, MMP8, MNDA, MNT, MOCS2, MON1B, MORC2, MORN3, MOV10, MPDZ, MPEG1, MPHOSPH9, MRC2, MRGPRG, MROH1, MROH2B, MROH5, MRPL23, MRPL9, MS4A10, MS4A2, MSH2, MSH3, MTCL3, MTHFSD, MTIF2, MTMR11, MTREX, MTRF1L, MTUS2, MUC12, MUC16, MUC17, MUC4, MUC5B, MUC6, MVP, MX2, MXRA8, MYCBP2, MYH3, MYH9, MYLK, MYO10, MYO16, MYO18A, MYO7B, MYOD1, MYOF, MYOG, MYORG, MYRF, MYT1, MYT1L, N4BP2, NACA, NACC1, NADSYN1, NAPEPLD, NAT10, NAV2, NAXD, NBAS, NBEA, NBEAL1, NBPF20, NCALD, NCAN, NCAPD2, NCAPD3, NCAPG2, NCBP1, NCDN, NCEH1, NCK2, NCOA2, NCOA6, NCOR2, NCR3, NDST1, NDUFA10, NDUFB5, NDUFS1, NDUFS7, NEB, NEBL, NECAB2, NEFM, NEK10, NEU3, NEUROD4, NF1, NFATC1, NFIA, NFS1, NHLRC2, NHSL3, NIBAN1, NICOL1, NIPA2, NIPBL, NKAPD1, NKX1-1, NKX2-5, NLRC5, NLRP14, NLRP7, NLRP8, NLRP9, NME5, NMU, NOL4L, NOL6, NOSTRIN, NOTCH1, NPAS1, NPAT, NPC1, NPFFR1, NPHP4, NPM3, NPRL3, NR0B1, NR1H3, NR2C1, NR2E1, NR6A1, NRBP1, NRBP2, NRG1, NRP1, NSD3, NSRP1, NSUN5, NTMT2, NTNG1, NTS, NUDT19, NUDT4, NUDT7, NUMA1, NUP153, NUP210, NUP210L, NUP98, NUTM2G, NXPE1, OBSCN, ODAD1, OGDHL, OLFM4, OPCML, OPN5, OR1J1, OR1K1, OR1L3, OR2AT4, OR2B2, OR2B6, OR51E2, OR5AS1, OR5J2, OR5M11, OR5M3, OR8D4, OR8J3, ORC2, OSBPL2, OSBPL3, OSBPL6, OSBPL8, OTOF, OTOG, OTOGL, OVCH2, OXGR1, P4HA3, PABIR2, PACS2, PACSIN1, PANX2, PAPOLA, PAPPA, PAPPA2, PAPSS2, PARP14, PASK, PATL1, PAX2, PAXBP1, PC, PCBP3, PCDH12, PCDH18, PCDH7, PCDH8, PCDH9, PCDHA1, PCDHB12, PCDHB7, PCED1A, PCF11, PCGF3, PCLO, PCSK4, PCSK5, PCTP, PDCD10, PDCD2L, PDCL3, PDE10A, PDE3A, PDE4D, PDE4DIP, PDE6A, PDE7A, PDPR, PDZD2, PDZD8, PDZK1, PELI2, PER1, PER3, PEX6, PFAS, PHAX, PHETA1, PHF14, PHF2, PHF20L1, PHLPP1, PHOX2A, PIBF1, PIEZO1, PIEZO2, PIGK, PIGN, PIGQ, PIK3C3, PIK3CG, PIK3R1, PIK3R2, PITPNA, PITX3, PIWIL1, PKD1L1, PKLR, PKM, PLA1A, PLAAT4, PLAT, PLCD1, PLCD4, PLCE1, PLD2, PLEKHA6, PLEKHB2, PLEKHG4B, PLEKHH3, PLG, PLIN1, PLK1, PLK2, PLOD3, PLPP2, PLXNA1, PLXNA3, PLXNA4, PLXNB1, PLXNB2, PMS1, PNKD, PNPLA3, PNPLA6, PNPT1, PODXL, POF1B, POFUT4, POLA2, POLM, POLQ, POLR3G, POLRMT, POM121C, POU6F2, PPARGC1A, PPFIBP2, PPP1R10, PPP1R13L, PPP1R3A, PPP1R7, PPP1R9A, PPP2R2A, PPP2R5D, PPP3CA, PPP4R1, PPP6C, PPRC1, PRAG1, PRAM1, PRAMEF12, PRAMEF4, PRDM16, PREX1, PREX2, PRIMPOL, PRKAB2, PRKCG, PRKDC, PROKR2, PROS1, PROSER1, PRPF19, PRPF40B, PRR12, PRR35, PRRC1, PRRC2A, PRRT1, PRSS57, PRTG, PRUNE2, PSD, PSG6, PSG7, PSMD11, PSMD4, PSME4, PSMG1, PTBP2, PTCH1, PTCH2, PTDSS1, PTEN, PTGER3, PTH1R, PTN, PTPN12, PTPN21, PTPN4, PTPRD, PTPRG, PTPRO, PTPRS, PTPRU, PTPRZ1, PUDP, PUS7L, PXDN, PXDNL, PYGM, PYGO1, PZP, QSOX1, RAB3GAP1, RAB3IP, RAB42, RABGAP1L, RAD17, RAD21, RAD50, RAD54B, RADIL, RAI1, RAMP3, RANBP2, RAP1GAP2, RARB, RASA3, RASAL1, RASAL3, RASGRP2, RASGRP3, RASSF4, RB1CC1, RBBP5, RBBP6, RBBP8, RBCK1, RBFOX1, RBM15, RBM19, RBM27, RBM43, RBM44, RBM47, RBM48, RBMX, RC3H2, RCOR1, RCOR3, RDH8, REC8, RECQL4, REDIC1, RELL1, RELN, REXO1, RFC1, RFX1, RFX5, RFX7, RGS3, RGS6, RGS7, RHOT2, RIC1, RIF1, RIMKLA, RING1, RIPK2, RIPOR1, RIT2, RNASEH2A, RNASEH2B, RNF145, RNF170, RNF212, RNF213, RNF8, RNFT2, RNLS, ROBO1, ROBO2, RP1L1, RPF1, RPH3AL, RPL22, RPL26L1, RPN1, RPP40, RPTOR, RRAS2, RRBP1, RSF1, RSPH14, RTKN2, RTL6, RTN4RL1, RTP5, RUSC2, RWDD2B, RXFP3, RXFP4, RYR1, RYR3, SACK1E, SACS, SAFB, SAFB2, SALL3, SAMD1, SAMD4A, SAMD9L, SAMHD1, SARDH, SART3, SASH1, SASS6, SBF1, SBNO1, SBNO2, SCAF1, SCAF11, SCAI, SCAMP1, SCAP, SCGN, SCLY, SCN4A, SCPEP1, SCRIB, SCRN2, SCRT1, SCT, SCUBE1, SCUBE3, SCYL1, SDF4, SDHA, SEC13, SEC16A, SEC31A, SEC63, SEL1L3, SELENOW, SEMA4D, SEMA5B, SEMA6B, SENP1, SENP7, SEPSECS, SEPTIN5, SERINC5, SERPINA12, SETBP1, SETD1B, SEZ6, SFI1, SFRP5, SGIP1, SH2D3C, SH3BP5, SH3PXD2A, SH3TC2, SHANK1, SHANK3, SHCBP1, SHROOM3, SIAH3, SIDT1, SIGLEC11, SIGLEC5, SIKE1, SIN3A, SIN3B, SIPA1L3, SKA2, SKAP2, SKI, SKIC2, SKIC3, SLAMF1, SLAMF9, SLC10A7, SLC15A3, SLC17A2, SLC1A3, SLC25A6, SLC29A4, SLC2A3, SLC2A6, SLC2A7, SLC30A1, SLC35A5, SLC35B4, SLC35E4, SLC35F6, SLC38A10, SLC38A8, SLC39A11, SLC39A8, SLC44A2, SLC45A4, SLC46A2, SLC49A4, SLC4A10, SLC4A3, SLC4A7, SLC5A2, SLC5A6, SLC60A2, SLC6A18, SLC6A19, SLC6A7, SLC7A4, SLC8B1, SLC9A2, SLC9A7, SLC9C1, SLCO4A1, SLU7, SLX4, SMARCA4, SMARCD1, SMC1A, SMC1B, SMC3, SMG5, SMPD1, SMTN, SND1, SNRNP40, SNX13, SNX18, SNX25, SNX29, SNX32, SOCS4, SOD3, SOS2, SOX17, SP100, SPAG1, SPAG16, SPAG7, SPANXC, SPATA18, SPATA20, SPATA2L, SPATA31G1, SPATC1L, SPEG, SPEN, SPG11, SPHKAP, SPMIP6, SPMIP8, SPOCD1, SPSB2, SPTBN5, SPZ1, SREBF1, SRPRA, SRRM2, SRRT, SRSF11, SRSF7, SRSF9, SSB, SSC5D, SSH1, SSX3, ST3GAL5, ST8SIA6, STAMBPL1, STAT3, STAT5A, STIM2, STK10, STK31, STK33, STPG2, STRC, STRN, STT3A, STX2, STXBP2, STXBP5, STYXL1, SUGP1, SUGP2, SULT1C3, SYCP2, SYDE1, SYNE1, SYNE2, SYNGAP1, SYPL2, SYT1, SYT7, TAF1B, TAF1C, TAF2, TAF6L, TAF9, TANGO6, TAOK3, TAPBP, TARS1, TBC1D10B, TBC1D10C, TBC1D23, TBL2, TBX10, TBX19, TBX20, TBXA2R, TCEANC, TCERG1, TCF20, TCF3, TCF4, TCF7L1, TCF7L2, TCIRG1, TCP11, TCTN2, TDRD9, TECTA, TEDC2, TENM1, TENM2, TENT4A, TEP1, TERB1, TET2, TFB2M, TGFBR2, TGM1, THNSL2, THOP1, THRAP3, THSD4, TIA1, TIAM1, TICAM1, TIGD7, TIMM44, TLK1, TLR1, TLR4, TLR7, TM2D1, TM4SF20, TM6SF1, TMCC1, TMCO4, TMEM107, TMEM120B, TMEM123, TMEM130, TMEM131, TMEM131L, TMEM132A, TMEM132B, TMEM143, TMEM145, TMEM147, TMEM151A, TMEM156, TMEM163, TMEM168, TMEM175, TMEM178A, TMEM185B, TMEM198, TMEM240, TMEM266, TMOD1, TMPRSS4, TMTC4, TNFRSF25, TNFSF4, TNK1, TNN, TNRC18, TNRC6A, TNRC6B, TNS3, TOGARAM2, TOMM7, TOMM70, TOP2B, TOPORS, TP73, TPO, TPRN, TPST2, TPTE, TRAF7, TRAK1, TRANK1, TRAPPC2L, TRIB1, TRIM17, TRIM2, TRIM21, TRIM33, TRIM44, TRIM5, TRIM60, TRIM63, TRPC1, TRPC6, TRPM2, TRPM3, TRPM4, TRPM6, TRPV4, TRPV5, TRRAP, TSC1, TSEN34, TSGA10, TSLIG3A, TSPAN14, TSPAN9, TSPOAP1, TSPYL2, TTBK2, TTC1, TTC13, TTC23L, TTC3, TTC31, TTC39B, TTC6, TTI1, TTK, TTLL5, TTLL8, TTN, TUBB6, TUBD1, TUBGCP2, TUBGCP4, TUSC3, TWF1, TYR, TYW3, UBA3, UBAP2, UBASH3B, UBE2B, UBE2R2, UBE4A, UBR4, UBR5, UBXN11, UCP1, UEVLD, UGCG, UGDH, UGT2B28, UHMK1, UMODL1, UNC79, UNC80, UPF3A, UPP1, UQCC6, URM1, UROC1, USF1, USF3, USH2A, USP20, USP30, USP33, USP34, USP6NL, USPL1, UTP15, UTP20, UTP25, UTP4, UTS2R, VASP, VEZT, VGLL4, VIPR2, VIRMA, VN1R2, VPS13A, VPS13B, VPS13D, VPS16, VPS35, VPS36, VPS37D, VPS41, VPS4B, VSTM1, VWA5A, WAPL, WASHC4, WBP1, WBP4, WDPCP, WDR24, WDR5, WDR55, WDR6, WDR7, WDR87, WDR90, WDTC1, WFDC1, WHAMM, WIZ, WNK1, WNK2, WNK3, WNT2, WNT5B, XCR1, XIAP, XIRP2, XKR6, XKR7, XPO4, XPOT, XRCC5, XRRA1, YEATS2, YIPF6, YLPM1, ZAR1L, ZBTB11, ZBTB20, ZBTB3, ZBTB7C, ZC3H13, ZCCHC14, ZCCHC8, ZDBF2, ZDHHC23, ZDHHC3, ZFAND4, ZFAT, ZFC3H1, ZFHX3, ZFHX4, ZFP1, ZFP28, ZFP64, ZFYVE28, ZGLP1, ZIC3, ZMYM4, ZMYM5, ZNF106, ZNF114, ZNF212, ZNF217, ZNF232, ZNF280D, ZNF286A, ZNF30, ZNF311, ZNF319, ZNF331, ZNF366, ZNF382, ZNF383, ZNF502, ZNF513, ZNF514, ZNF536, ZNF541, ZNF554, ZNF557, ZNF658, ZNF680, ZNF699, ZNF729, ZNF732, ZNF771, ZNF775, ZNF793, ZNF821, ZNF827, ZNF837, ZNF850, ZNHIT2, ZRANB2, ZRANB3, ZSCAN1, ZSCAN10, ZSCAN4, ZW10, ZXDB, ZZZ3
Column: 13073_2021_926_MOESM4_ESM.xlsx-BoC258-gene
Caption: this can lead to marked changes in mean tumor volumes (see also Additional file **4**)  Additional file 4: Table S3. Tables of SNVs identified in primary resistant PDX models

Paper: PMC8283888 (part 13 of 14)
